Source: Rummagene, which extracts columns of genes from supplementary tables. Genes are given as human symbols even where the study used another organism, and not in the table's order.

Genes (11): TGFBR3 ETS1 PDGFC GRIP1 FHOD3 LRP1B ZFAND3 FOXP1 ZNF423 AKAP13 EXOC4
Column: diagnostics-15-02031.nxml-Table_2-Gene

Paper: PMC12385752
